Source: Rummagene, which extracts columns of genes from supplementary tables. Genes are given as human symbols even where the study used another organism, and not in the table's order.

Genes (375): PBX2, BCO2, PABIR3, CXCL8, KLF10, RHOB, CDH16, RHOD, SLC44A3, ZNF474, PLIN2, EFNB1, PRSS22, RFPL4A, NBEA, LBH, SLC1A7, RASD1, SERPIND1, CHKA, DNAJB1, EFNB2, RALA, NUAK2, C2orf68, KLRC3, LIPE, RSL1D1, TANGO6, FOSB, CNP, PMP22, NRP2, ZRANB3, HLCS, ZBTB1, SHISAL1, NLRX1, SLC7A11, ATF6B, MAP2K3, GPRIN2, SFN, TPPP, NR1D1, GJA3, GLA, KLF12, CRIP1, CSRNP1, MOSPD1, ATF3, CGA, ZNF35, TP53INP2, SASH1, TRIB2, CITED2, RIGI, SPATA4, C3orf52, MIPOL1, TM4SF1, FZD7, UBQLN1, GEM, HSPA6, DET1, C7orf57, MYPN, DEPP1, LPIN1, MMP25, TMEM119, CXCL14, OGA, MSMO1, ZNF263, PRICKLE1, RNFT2, SGK1, TMEM217, DHDH, RDH10, LRRC8B, ZBED3, DNAJB4, DNMT3B, AQP3, METRNL, CDHR4, HOMER1, COL17A1, TP53BP2, DSP, SYNE1, TMC7, C11orf96, FAS, LSMEM1, RGS4, H2AC19, LSS, FLCN, MAP3K1, CCN5, PSG1, NOL6, PROSER2, DLST, CPEB2, KRT17, NPM3, HTR7, GLI4, C11orf86, ADAMTS14, RGCC, SLC8A2, S1PR3, NEDD9, SLC16A10, RALBP1, ANGPTL4, OVGP1, MIDN, GADD45G, KPNA7, SHROOM2, ITPRIP, SORBS1, SEMA3B, SYT12, MMP14, RND3, FOXJ1, CBX7, ROR1, SNAI2, EMP1, TNFRSF9, PDE7B, CCDC71, TSPYL5, FAM169A, NOCT, ID2, EGR2, HSPA1L, CCDC136, TPPP3, FOXO3, MIA, EGR1, LCE2B, GFPT2, XAF1, COBL, CD109, TRAF1, ABL2, PLA2G4E, RRAD, RTP4, GKN2, RETREG1, TAF15, HERC4, WNT11, FLNC, KYNU, BAIAP2, JARID2, TOX2, BMP6, FAM78A, ARID3B, CEP95, CCDC125, SPOCK2, FNDC11, CEBPA, SH3BP5, TCN1, FBN2, SLC6A8, ADGRG1, S100A14, OSER1, PHLDA1, AFG2B, RELN, HSPB8, PARP10, RAB3A, ST3GAL3, POLR1C, NSUN7, ZBTB43, PEAR1, NKX3-1, GJA1, FZD2, PNP, NR4A1, C1orf52, MAPRE2, KRT14, HMGCS1, SPRY1, NDP, THAP8, EREG, C9orf152, SERTAD1, TRIB1, G6PD, ADAMTS1, CTSZ, RSRP1, ARC, RABGEF1, KIF13B, DCLK1, RMND5A, SIRT4, GJC1, GJB3, IGFBP3, DENND2C, SPTY2D1, LSMEM2, SPSB1, BLID, LMO7, HDAC9, GCNA, TENT5A, ARHGAP25, ITK, SH3BP4, NKX3-2, ARID5B, IQCN, RGS2, TMEM81, ARSI, SPATA13, CCDC88C, INPP1, RAC3, SSTR2, ARHGAP29, SPTLC3, MRTFB, JUND, KLHL12, CLDN1, ARHGEF9, SPEF1, TENT4B, TAGLN3, CNN1, FOXC1, ISM1, ZC3H7B, PLEKHS1, STX3, IGFBP1, CPNE7, LXN, ANKRD10, SGMS2, ZNF121, MAK, OTUB2, SON, SPNS2, SYDE1, GPER1, BMF, ETNK1, NR4A2, MLF1, CYB5D1, PDZK1, ZNF701, C6orf141, ENTPD7, CLCF1, RHOF, ARL14, MOGS, MFN2, SMOX, FAM241B, TAC3, NREP, DENND2D, INSIG1, KLHL21, CCDC102A, SLC6A13, TMEM170B, CITED1, DRGX, CREM, AMHR2, KRT34, PTHLH, FAM177B, FGFBP1, HEG1, DHRS9, BTK, IL7R, SPEF2, H2AC6, TRIML2, ATOH8, MAP1A, B3GNT3, TESMIN, PPP1R15A, PLCXD1, SH2D1B, NEU1, SBSN, NR4A3, CCL28, BMAL1, RAB7B, FAT4, HSPA1A, MAFB, FOS, INSYN2A, DISC1, TUBB2A, PLAU, MAP3K5, ODC1, C5AR1, CD83, ADGRF1, SNAI1, CCL26, SHC4, CHST3, GABARAPL1, KIAA1217, CIMAP1C, H2BC18, SERPINB2, CLDN4, FGD3, NAB2, HSPA1B, APP, CRIP2, KHDC4, CNIH3, APOLD1, MAST4, ZDHHC11, PLIN4, TNFAIP3, DNAH2, CDKN1A, PDE9A, BHLHE40, AEN, IL6R, ACKR3, SAT1
Column: oncotarget-07-40329-s002.xlsx-2XFold_change_MB231-Unnamed_2
Caption: the microarray results revealed significant induction of a series of HSP genes (refer to **Supplementary Datasheet S1**)

Genes (7): CSN2, KRTAP1-3, C14orf180, ZMYND12, CHD6, NUP210L, PLA2G4E
Column: oncotarget-07-40329-s002.xlsx-2Xfold_change_HDF-Unnamed_2
Caption: the microarray results revealed significant induction of a series of HSP genes (refer to **Supplementary Datasheet S1**)

Paper: PMC5130011
